Paper: PMC4960294
Gene lists read by software from the paper's tables and supplementary files (Rummagene). Names were converted to human gene symbols, whatever the organism studied; row order is not kept.

Column: ncomms12048.nxml--Unnamed_2
Caption: in the Kaiser GWAS but had not yet been replicated in an external cohort (**Table 3**)  Replication of ten previously reported SCC-associated lociGeneIRF4MC1RRALY-ASIPSLC45A2TYROCA2BNC2, CNTLNFOXP1TPRG1/TP63HLA-DQA1
Genes (7): FOXP1, HLA-DQA1, IRF4, MC1R, OCA2, SLC45A2, TYR
